Paper: PMC4384750
Source: Rummagene, which extracts columns of genes from supplementary tables. Genes are given as human symbols even where the study used another organism, and not in the table's order.

Column: elife06132s015.xlsx-Sheet1-Unnamed_2
Caption: TaqMan gene expression assays (with GAPDH or ACTB as control, individual assays listed in **Supplementary file 1**)  siRNA, primer, and probe sequences/sources used in the study.DOI: http://dx.doi.org/10.7554/eLife.06132.046
Genes (24): ACTB, BAD, BAX, BBC3, BCL2, BCL2A1, BCL2L1, BCL2L11, BCL2L2, BID, BIK, BMF, EGFR, FOXO1, FOXO3, FOXO4, FOXO6, GAPDH, HRK, KDM5A, MCL1, PMAIP1, SOX2, TTF1
